Paper: PMC13815555
Gene lists read by software from the paper's tables and supplementary files (Rummagene). Names were converted to human gene symbols, whatever the organism studied; row order is not kept.

Column: mmc2.xlsx-Additional_file_2-Unnamed_2
Genes (907): LEMD3, KAT2A, PCGF5, PUM3, RBM15, ZNF239, SMARCE1, SEC23IP, RBBP4, PPARGC1A, NSD1, MED26, RBMXL1, ASZ1, HNRNPDL, CHD3, ZRANB2, DAZAP1, HMGN1, RNF113B, PHF2, KMT2E, LARP7, ARID1B, KMT5C, RAD21, ALKBH4, YBX2, CDY2B, DMAP1, MED8, EGLN1, PHF8, BMI1, SSRP1, GAPDH, EMSY, SAMD7, KAT8, DKC1, USH1G, LARP4B, SF3A1, SIRT5, RAD54L2, NCOA3, BRPF3, SETD2, IREB2, RBM34, STIM2, DNMT3B, MCM3AP, SMC1A, RBM24, CBX2, ZNF408, TRA2A, FXR2, BRD7, HMGA1, MEN1, ANKS6, ZC3H12B, JMJD7, SLTM, ELAVL3, SIRT6, RBM46, SLBP, ANKRD17, POLDIP3, SAMD8, MBD2, NAB2, MED25, PRMT1, TAF15, RAP1B, MED6, SETMAR, RBM42, TRMT1, EEF1AKMT2, SUPT6H, SETDB2, HINFP, U2AF2, SF3B4, CHD1L, HDAC10, SHPRH, KDM4C, L3MBTL2, RBMXL2, ARID1A, ZNF74, PRMT2, RAD54L, FBXO11, CUL4A, PRDM8, RBM6, STIM1, PADI4, EPHB3, EED, RBM10, MED29, KMT5B, SAMD11, ING5, BTAF1, CSTF2T, PRR3, METTL9, SNRPD1, ZBTB33, MUTYH, ZNF638, CPSF7, MTA3, ERCC6L, RBMS2, TRNAU1AP, HDLBP, SPEN, PHC3, LSM6, MSI2, PRDM11, TDRD10, QKI, UNK, NOVA2, MED28, HNRNPD, PPFIA3, CNKSR3, ALKBH7, SUV39H1, PABPN1L, WDR11, SF3B3, RBM15B, LENG9, SYNJ1, SETD6, PHF5A, RBMX2, PHF1, KIF24, KMT2C, MED21, SMC6, METTL21C, CHD8, RBM4, RBPMS, SUPT7L, SFMBT2, ALKBH5, H1-6, HDAC6, PRDM6, RDM1, YTHDF2, HDAC7, HNRNPH2, EP300, ZNF217, KDM2A, YTHDC1, JMJD4, PAK1, EPHA4, ZMYND11, SMC1B, LARP6, HIRA, KDM1A, PTBP1, MOV10L1, MBD3L2, CHD9, ATF7IP, CPSF4, SCML2, PPARGC1B, TRMT2A, CUL3, SF1, METTL16, ACTL6A, UHMK1, HMGB2, NONO, HNRNPK, BAZ2B, UPF1, PARN, ZC3H18, NTMT2, EPHB2, DAZ4, TIPARP, OGT, PABPC5, SMC5, MBNL1, KHSRP, TP63, HDAC3, EIF4H, PNPT1, TIA1, KAT6B, DDHD2, CBX3, LSM1, SAMD9, MEX3C, KAT5, KAT6A, TRIM24, SNRPA, TUT1, BRD2, KDM5C, HNRNPH1, RCOR3, KDM3B, EEF1AKMT3, SETD7, ESRP1, GTF3A, CHAF1A, BAZ2A, CHD4, PHC1, DOT1L, RC3H1, CHAF1B, U2AF1, NAP1L4, PSPC1, MED12L, SRBD1, RBM8A, PPIL4, PAN3, USP16, NCOA2, MBNL3, BRD8, HNRNPF, TNKS2, ZCCHC14, MKRN1, PCGF3, CBX5, BICC1, YBX1, RIOX1, RAVER1, BFAR, SFPQ, BPTF, TOE1, HIF1AN, KDM6B, SAMD4B, PABPC3, TMT1B, MED17, KDM7A, ZFP36L2, JMJD6, PPFIA1, CTBP1, SNRPN, DGKD, HNRNPCL1, MBD4, EPHA1, RBM12, SETD4, CARM1, SMARCAD1, RAP1A, HDAC11, ERCC6, NEK6, ING1, CPSF4L, SNRPB, H2AB3, PRDM4, ACTL6B, CTCF, ZC3H6, ZCCHC17, ALKBH6, RBMS3, DICER1, CPSF6, LSM10, PHF21B, ETFBKMT, PNO1, MEX3D, MEX3B, SGMS1, BRD4, DDX53, PUF60, SRRM2, SAMD14, ZGPAT, RBM39, H1-7, CUL4B, EIF4B, INO80, RBMX, RBM44, JMJD8, NEIL3, CBX1, RBM19, RBM25, ANKS3, SMYD5, RBM27, KAT7, NSD2, RBM12B, EIF3G, MED24, PBRM1, SAMD12, CHD1, MYEF2, ZMYND8, MECP2, MED13L, METTL18, MED16, ZC3H7B, MECOM, CSDC2, SETD1A, SIN3B, RIOX2, TET3, HNRNPAB, IDH1, TET1, ELAVL1, ATF2, PPRC1, HDAC2, NOVA1, SMARCD2, ALKBH8, H2AZ1, BRPF1, RNF2, APTX, YY1, ASXL1, HNRNPA0, CUL2, RBPMS2, SCMH1, TRIM28, ZFP36, DGKQ, P4HTM, ZC3H10, CHD7, LSM2, MED22, HDAC9, PRDM2, MED23, CUL7, RBM20, HMGN2, NCBP2, TNKS, HDAC8, SMARCD3, RNPC3, ALKBH2, UBE2B, CUL5, ATRX, PRMT6, RBMY1B, PRDM9, MBD1, HDAC1, UHRF1, KMT2A, PCBP4, EIF3B, LARP1, SETD1B, PPFIA4, DHX57, RBM22, ELP3, DAZ3, SAFB, SIRT3, EHMT1, RBM23, RBBP7, METTL2B, ACIN1, SAMD3, SNRPG, SMARCA4, SRCAP, U2AF1L4, ZC3H8, ZFP36L1, METTL5, UNKL, RNF113A, SMC4, EZH1, PCGF6, ATAD2, EPHB4, UPF3B, CHD2, KDM4A, EPHA7, RNF20, MED7, RO60, LIN28B, MED4, MBD6, LSM11, CIRBP, PRDM15, NUP42, SART3, ENOX2, RAVER2, RING1, KMT5A, SRRT, RPS6KA5, TEP1, RAD54B, TMLHE, CNKSR1, PCBP2, HNRNPA1, TRMT44, IGF2BP2, PUM1, MED1, KDM5B, HMGN3, PCBP3, BAZ1B, CNKSR2, PPP1R9A, KDM2B, LCP2, SAMD4A, TRDMT1, FMR1, REST, ASH2L, ASCC1, ZC3H3, ZC3H11A, PCGF2, RBM43, MACROH2A1, CASKIN1, HELZ, SYNJ2, ARAP3, SASH1, METTL24, TRA2B, USP22, RBM47, CXXC1, SAMSN1, HNRNPL, PPFIBP2, CDY2A, TMT1A, PRDM16, BACC1, PCBP1, THUMPD2, YTHDF1, PRDM5, CSDE1, LSM5, SNRPD2, ESCO2, ASH1L, PCGF1, TDRKH, NSUN6, MED18, CREBBP, HNRNPA2B1, ZC3HAV1, SNRNP35, RBM3, THUMPD1, SMARCA1, DNAJC17, ZC3H15, METTL15, HNRNPA3, TET2, DIMT1, CBX8, SASH3, PRMT5, EWSR1, EGLN3, CCNO, RBMY1J, GRSF1, MKRN3, NCOR1, DNMT3A, MYSM1, MED11, METTL13, PLOD2, RPS3, PARP12, SMYD1, EIF2S1, IGF2BP3, TMEM63A, BOLL, MTHFSD, EP400, SETDB1, VCPKMT, PPFIBP1, DLC1, RBMY1A1, PTBP2, LARP1B, RBM17, PJA2, EHMT2, CUL1, NSD3, KIN, METTL1, NCOA1, DNMT3L, CHD6, LARP4, RBM14, PRDM7, HNRNPLL, ZCRB1, BAZ1A, RBM7, TTF2, YY2, H2AX, HR, TLR2, H3-3A, WRN, SAMD10, MATR3, HMGN4, INPPL1, E2F6, SCML1, NTHL1, CPEB2, KHDRBS3, CARHSP1, SAMHD1, HTATSF1, MED19, METTL4, RBMY1F, YTHDC2, MED13, IDH2, SMARCA2, ANKS1A, SMARCC2, RBBP5, LRSAM1, SETD3, MED10, PRDM13, EGLN2, AURKA, SNRNP70, LSM7, ING4, PHF21A, SIRT2, NAA38, SMYD2, EPHA2, NUFIP1, RBM11, EEF1G, KDM4D, METTL6, ZC3H4, RBM45, ING3, SSB, FXR1, THUMPD3, PRDM1, RC3H2, HNRNPA1L2, MED20, NTMT1, SMARCA5, MBD3L1, GTF3C4, PHF20, RALY, MBNL2, DHX8, SAFB2, KAT2B, SMC3, ASF1A, CHD5, TIAL1, ENOX1, PHYH, ANKHD1, SETD5, SMC2, SNRPF, ING2, ZC3HAV1L, DAZ1, SMARCAL1, HMGA2, PABPC1L, BBOX1, UBE2A, KDM4B, G3BP2, ZC3H12C, ZBTB38, CHRAC1, RBMY1E, PRDM12, PRMT7, LSM4, KHDRBS1, TRIM33, HNRNPH3, RNPS1, ARID2, POLE3, POLR2G, DND1, HNRNPC, METTL22, METTL25, RALYL, NUCLEOLIN, CBX7, CECR2, PLOD3, ELAVL4, PRDM14, BRD1, CCAR1, PAPSS2, RCAN2, SMARCD1, PARP10, SMYD4, PABPN1, MARF1, NCOR2, CSKMT, CSTF2, DGKH, TAF1, PHF7, ZFR, MSI1, MED31, L3MBTL4, YTHDF3, TP73, CBX4, FBXW7, METTL17, PRDM10, PARP14, SMYD3, HELLS, RBM41, CHERP, RBM4B, SFMBT1, ANKS1B, FUBP3, ELAVL2, CDY1B, RCOR2, DAZL, PPP1R10, HAT1, EPHA5, CTCFL, JARID2, PABPC4, CASKIN2, DUS3L, MKRN2, PRMT8, SIRT1, CPEB1, EPHA6, SUZ12, KDM6A, ASF1B, MED14, PPIE, EPHB1, UTY, EPC1, PHYHD1, HMGB4, WDSUB1, HDAC4, SCML4, BRD3, LSM3, NIP7, PDCD11, RBMS1, ANKS4B, TDG, METTL14, HLTF, KDM5A, RSF1, RNF40, MEX3A, SNRPD3, KHDRBS2, RBM33, PABPC1L2B, RBM18, FUS, SAMD13, PHF3, ZRSR2, RPS6KA3, RRP7A, SMARCC1, CDY1, SMUG1, CIITA, HNRNPR, PUM2, H1-8, OGG1, SAMD5, KDM3A, OGFOD1, ESCO1, EPHA3, ESRP2, PPFIA2, DPPA5, SNRPE, ZFR2, JMJD1C, SMARCB1, RCOR1, DAZ2, IGF2BP1, ZC3H7A, AURKB, MED15, PRPF3, SIRT4, FTO, PAPSS1, ZC3H13, HMGB3, EZH2, MPG, HMGB1, SNRPC, TNRC6A, ZMAT5, RBM38, STARD13, HNRNPM, ZC3H12A, A1CF, NEIL1, TRIM27, MBD3, FUBP1, USP21, SIRT7, METTL23, EDF1, SAMD9L, DDX43, EPHA8, NIFK, TARDBP, SHANK1, SIN3A, BRWD1, CPEB4, L3MBTL3, AKAP1, NOL8, P3H2, AURKC, METTL3, RBM5, MED27, KDM1B, CUL9, CENPA, MCTS1, ACO1, CDYL, MBD5, KDM5D, DNMT1, MTA1, SUV39H2, H3-3B, TTC14, PHF13, ZBTB4, PABPC1L2A, NCOA6, CTBP2, G3BP1, CDYL2, DZIP3, MTA2, ALKBH1, METTL25B, SYNCRIP, BRWD3, ANKHD1-EIF4EBP3, RFTN1, RBM26, RBM28, MED9, PABPC1, CNOT4, BRMS1, ALKBH3, METTL2A, PHC2, CPEB3, METTL21A, P3H3, ARAP1, L3MBTL1, SNRPB2, NEIL2, BRDT, PHF6, P3H1, RBMXL3, BRCA2, PRMT3, ARAP2, MED30, MED12, KRR1, CBX6, CDK2, SRRM1, PLOD1, RBMY1D, ZC3H14, HDAC5

Column: mmc3.xlsx-Additional_file_3-ZIRAN_gene_summary
Genes (410): HNRNPA1, LEMD3, ZRSR2, CUL3, HDAC7, ZC3HAV1L, PHF5A, TRIM33, KHSRP, SETD3, METTL16, HIRA, PNO1, KDM6A, BAZ1B, RBM47, ERCC6, PRDM10, METTL4, JMJD4, SMC4, PTBP2, U2AF1, UPF3B, PUM1, TRA2B, RBM3, MSI2, NEK6, JMJD6, HR, HNRNPDL, SNRPB2, BRD2, CUL2, HNRNPM, EED, CENPA, ING3, DHX8, PRMT5, HNRNPC, RBM24, KMT5C, SSRP1, SMARCA5, KRR1, PCBP1, TRIM28, CHD3, L3MBTL3, PDCD11, KMT5A, DMAP1, PAPSS1, ARID1A, A1CF, MED30, U2AF2, PNPT1, RAD54L2, FUBP3, MED21, KDM7A, LARP1, LSM4, HMGA1, DNMT1, RBM22, CHAF1A, PHF20, H2AZ1, METTL2B, LSM2, LSM11, EP300, MED28, RBM33, HDAC1, MBD3, EP400, P3H1, PPIL4, JMJD1C, LSM10, SIRT2, RIOX2, MSI1, CHD6, TRNAU1AP, NCOA1, CNKSR2, HDAC6, ANKHD1, RBM28, ERCC6L, AURKA, HDAC3, SMC3, SNRPC, PCGF6, MED16, MED24, PHYHD1, INO80, VCPKMT, MKRN2, ZNF239, SLBP, MBNL1, SAFB, KAT7, RBM12, MED13L, SAMD5, MTA2, ZC3H18, CPSF4, SMC5, ZNF408, EIF3B, MED27, MED20, SF3B4, MECOM, BRD4, SAMD12, SMARCC2, P4HTM, KDM1A, DICER1, NCOA6, PRDM15, MBD3L1, MED6, ZC3H8, HMGB2, CHD4, EEF1G, MBD4, SHPRH, BFAR, NUFIP1, SMARCE1, HMGN3, EIF2S1, TNKS2, NIFK, EPHB2, PHF13, RRP7A, HNRNPH1, ZGPAT, MYSM1, METTL14, BRPF1, BRD8, HMGB3, RBM10, SASH1, HNRNPA1L2, RBM18, HNRNPD, MUTYH, SNRPF, CBX1, ASH2L, RPS3, RBBP4, CHD1L, ZC3H10, SAMD10, GRSF1, KDM4B, DOT1L, CCAR1, HAT1, RBM19, HTATSF1, AURKC, SIRT1, KMT2A, SMYD5, CPSF6, HNRNPA3, MED14, KAT6A, NCOR1, SNRPD3, ZNF217, ATF2, POLR2G, METTL3, POLE3, ZCCHC14, RCAN2, PPP1R10, CNKSR1, RAD54B, CTCFL, CSDE1, KIN, FUBP1, CUL1, ELAVL1, MBD3L2, TP73, SSB, SMARCB1, SIN3A, RBPMS, AKAP1, L3MBTL1, GAPDH, ACTL6A, SNRPB, ATF7IP, LARP4B, TEP1, MED17, P3H2, SETMAR, TARDBP, RBM17, RBM39, MCM3AP, UPF1, MED9, HIF1AN, SRCAP, H3-3A, CBX3, CHD8, YY1, LSM3, YTHDF2, UHRF1, SETD1B, PHF7, EPC1, DNMT3A, SAMD9, NCBP2, PUM3, RBM38, THUMPD3, MARF1, KDM4D, ZC3H12A, PUF60, RNF20, ZMYND11, H2AX, HMGN2, MED12, MED18, PARN, DGKQ, RALY, SNRPD1, PCBP2, YBX2, MBD6, NIP7, HELZ, CARM1, RBM5, KAT5, CPEB2, PRDM12, RBMX2, DNAJC17, RBM44, EDF1, EEF1AKMT3, SYNCRIP, RBM8A, SF1, MED22, MED25, KHDRBS1, HNRNPL, MED29, EEF1AKMT2, MEX3A, TET2, PRMT1, SNRNP70, CHD1, SRRM1, ING1, SMC2, ZC3H7A, GTF3A, FXR2, TDRD10, MED11, ZC3H12C, SCMH1, RBM25, MED19, ZRANB2, EWSR1, PABPN1, SMYD2, HNRNPK, UBE2A, MED8, RBM27, SIRT6, SETD1A, NUP42, PABPC1L, GTF3C4, CXXC1, SAMD11, SETD6, KDM4C, HINFP, SF3A1, ELP3, RBMX, TTF2, METTL5, SF3B3, PARP10, RIOX1, ARID2, LARP4, CHAF1B, ELAVL4, RO60, EPHB3, MATR3, HMGB1, SNRPD2, SNRNP35, SMARCD1, STIM1, RNF40, METTL17, RBM14, PABPC1, RNF113A, ZC3HAV1, H3-3B, EIF4B, TRIM27, OGT, H2AB3, SFPQ, SNRPG, MCTS1, ZFR, MED4, DIMT1, SMARCD2, YTHDF1, SPEN, LSM6, CHD2, RBM11, ALKBH2, BAZ2A, RBBP5, ESCO1, NSD2, TAF1, ZC3H11A, ANKS6, ALKBH7, MED13, NOL8, HNRNPA0, CHERP, ASF1B, NAA38, SMC6, ZMAT5, FUS, SART3, PRMT6, PPRC1, PBRM1, NSD1, ZC3H13, HMGN1, NUCLEOLIN, KAT8, PRDM7, SAMD4B, PHF8, KMT2C, HNRNPA2B1, SRRT, RBM6, MBD2, DKC1, EHMT1, RBMXL2, SNRPE, RCOR3, METTL1, ESCO2, KDM3B, IDH1, ASF1A, TRA2A, ZBTB38, LARP1B

Column: mmc3.xlsx-Sheet4-Gene
Genes (50): SNRPC, GAPDH, SMARCA5, NCBP2, SIN3A, RBBP4, MED4, GTF3C4, TARDBP, RBM14, SMC6, INO80, EEF1G, CCAR1, UHRF1, ZRANB2, CUL2, CXXC1, PCBP2, SMC5, KAT8, CARM1, H2AX, CPSF4, PABPC1, METTL14, ASH2L, SPEN, EWSR1, TRNAU1AP, METTL16, CSDE1, DIMT1, HNRNPK, SETD1B, SFPQ, GRSF1, ELP3, PRMT5, HDAC3, METTL1, CENPA, PRMT1, LSM10, PPIL4, HINFP, METTL17, NIP7, SSB, LSM11
